Source: Rummagene, which extracts columns of genes from supplementary tables. Genes are given as human symbols even where the study used another organism, and not in the table's order.

Genes (59): SERPINA3, GOLM1, C4A, LBP, CTSD, ITIH3, LSAMP, FGL1, CD44, ZNF511-PRAP1, LTF, C4B, SAA2-SAA4, FCGR3A, PTPRF, ACTA1, LTA4H, NID1, FGL2, FCGR3B, CRISP3, PDIA3, MSN, VCL, LCN2, TPI1, SAA2, PRKCSH, COL18A1, SAA1, LDHA, LGALS3BP, MAN1A1, AGT, ALDOB, OIT3, RNASE4, MPO, CDH2, BASP1, SPP1, NAGLU, FLT4, APOE, HEG1, VWF, IDH1, SERPINA5, ICAM2, GGH, HLA-B, PRG2, PAPLN, CRP, FGG, CTSA, CPQ, ENO1, PCSK9
Column: 13054_2023_4378_MOESM8_ESM.xlsx-Supplementary_Data_4_1-Supplementary_Data_4_1_Clusters_of_DAPs
Caption: cluster (cluster 3) were observed across the different groups (Fig. 5A and Additional file **8**)  Additional file 8. Table S4. Clusters of Differentially abundant proteins (DAPs) and KEGG analysis of DAP clusters

Genes (72): APOF, CFP, COMP, CNDP1, CGGBP1, FN1, CLEC3B, OGN, SERPIND1, DBH, SHBG, C4BPB, ALB, CILP2, CR2, SLC3A2, MARCO, PON3, B3GNT2, GSN, VSX2, IGFBP5, SERPINA4, TTR, IGF2, CDH13, SBSN, ITIH2, CFHR4, ADAMTS13, CETP, COL1A1, HRG, BCHE, LUM, ECM1, LCAT, THBS1, LPA, SERPINA1, CHL1, AHSG, CFAP54, TF, APOC1, IGFALS, NBL1, ZW10, HBD, CP, IGFBP3, F11, THBS4, CA1, FETUB, F13A1, ITIH1, CADM1, PROZ, CHAD, HBB, APOC3, PCOLCE, A2M, VEPH1, CFHR5, CFHR3, CRTAC1, PROC, IGFBP1, B4GAT1, PRG4
Column: 13054_2023_4378_MOESM8_ESM.xlsx-Supplementary_Data_4_1-Unnamed_1

Genes (54): ORM1, MAN2A2, PPIA, APOL1, TPM4, ACTN4, CFL1, PDLIM1, INHBC, IGFBP6, CAP1, ADAMDEC1, TLN1, ORM2, CORO1A, MBL2, SH3BGRL3, APCS, FLNA, GRN, HPSE, PNP, C2, FERMT3, VASP, APOM, LRG1, TAGLN2, FAH, CAVIN2, PF4, ZYX, ITGA2B, TMSB4X, PEBP1, SERPING1, TTN, C9, SELP, PFN1, APOC4, FGA, PGK1, LYZ, FGB, CALD1, ADA2, PPIB, MMRN2, MTPN, HSPA1B, TREML1, BST1, LGALSL
Column: 13054_2023_4378_MOESM8_ESM.xlsx-Supplementary_Data_4_1-Unnamed_2

Genes (72): PRCP, ERAP1, ADAMTSL4, PCDH12, LAMP1, COL2A1, OAF, HSP90AA1, SEMA4B, TUBB, LAMA2, CKM, NECTIN1, S100A9, PROCR, CALR, CD93, NOTCH1, MRC2, XPNPEP2, CES1, COL3A1, FUCA1, PSMB1, ADIPOQ, PSAP, IGF2R, GPI, NPM1, TALDO1, ISLR, SLC38A10, HLA-A, SSC5D, FBN1, P4HB, ADAMTSL2, FMOD, FAP, B4GALT1, MMP9, FUCA2, TGFBR3, CDH1, VIM, H2BC4, B2M, CNTN1, NEO1, COL6A1, H2AC4, ITGA2, LAMB1, RNASE1, CST6, AFP, HSPG2, PTK7, ROBO4, MEGF8, TKT, SFTPB, CTSZ, AZGP1, GSTO1, SELENBP1, OLFM1, GSS, ACTB, ITGB1, NOTCH3, IGFBP2
Column: 13054_2023_4378_MOESM8_ESM.xlsx-Supplementary_Data_4_1-Unnamed_3

Genes (257): PNP, VASP, MSN, B2M, IGFBP3, BST1, NID1, SELP, SERPIND1, GPI, CRTAC1, TTN, CADM1, RNASE4, AGT, CA1, BCHE, ITGA2B, CFHR4, ITIH2, APOC1, TGFBR3, H2BC4, F11, APOC3, COL6A1, FUCA1, ADAMTSL4, SERPING1, SH3BGRL3, ADAMDEC1, OAF, FLNA, PCOLCE, LBP, IGFBP1, INHBC, FN1, A2M, CALD1, CKM, AFP, IGFBP6, COMP, GSN, APOL1, ALDOB, MTPN, PSMB1, CHL1, PDLIM1, CILP2, MAN1A1, SEMA4B, ZYX, ADAMTSL2, SAA2, CD44, FBN1, APOE, APOF, OGN, PSAP, CAVIN2, FGL2, PRCP, ORM2, B3GNT2, OIT3, ADA2, SHBG, CFP, MPO, MBL2, ADIPOQ, FGA, ECM1, LGALSL, CRISP3, ACTB, VWF, LPA, LGALS3BP, SERPINA3, TKT, PAPLN, CTSD, NBL1, SFTPB, MRC2, SLC38A10, RNASE1, IDH1, H2AC4, SPP1, P4HB, TTR, XPNPEP2, B4GAT1, CRP, HEG1, MARCO, HSPA1B, LYZ, LSAMP, HLA-A, LAMA2, CDH1, C4BPB, CNDP1, HBD, ERAP1, ZNF511-PRAP1, MEGF8, MMP9, F13A1, CALR, NAGLU, CR2, PTPRF, APOM, CGGBP1, CHAD, APOC4, CFAP54, CFHR5, CFL1, FAH, HSP90AA1, ITGB1, PROC, ACTA1, CTSA, ITIH3, ICAM2, IGF2R, ALB, TUBB, CP, ENO1, LCAT, THBS4, LCN2, VCL, CAP1, TALDO1, BASP1, PFN1, GOLM1, PON3, IGFALS, ITGA2, LTF, FMOD, CETP, IGFBP2, SERPINA4, CDH2, PROZ, CORO1A, CES1, AHSG, LRG1, MAN2A2, PROCR, FLT4, C2, SAA1, TMSB4X, FGB, PRKCSH, LTA4H, B4GALT1, VIM, LAMB1, HPSE, CPQ, IGF2, NOTCH1, C9, VEPH1, ROBO4, CFHR3, THBS1, DBH, S100A9, SAA2-SAA4, NOTCH3, CD93, FCGR3A, NECTIN1, COL3A1, IGFBP5, PEBP1, PF4, PGK1, GRN, FUCA2, MMRN2, GSTO1, APCS, LAMP1, SERPINA5, TPI1, TREML1, FAP, TLN1, ORM1, COL18A1, FETUB, HSPG2, SLC3A2, PCDH12, HBB, C4B, TF, OLFM1, NEO1, FCGR3B, SELENBP1, GGH, CTSZ, VSX2, ITIH1, HRG, ADAMTS13, COL1A1, ACTN4, C4A, TPM4, AZGP1, GSS, ISLR, PPIA, CST6, PRG2, SERPINA1, CDH13, COL2A1, LDHA, SBSN, FGG, PDIA3, TAGLN2, PRG4, FERMT3, CNTN1, HLA-B, NPM1, SSC5D, PCSK9, ZW10, LUM, CLEC3B, PPIB, FGL1, PTK7
Column: 13054_2023_4378_MOESM5_ESM.xlsx-Supplementary_Data_3_1-Unnamed_3; 13054_2023_4378_MOESM5_ESM.xlsx-Sheet1-Gene_names
Caption: samples, we identified a total of 7836 peptides (Additional file 3: Fig. S1A) and **5**  Additional file 5. Table S3. Differentially abundant proteins (DAPs) and Different abundant metabolites (DAMs) of cohort 1

Paper: PMC9976684
